Paper: PMC12334557
Source: Rummagene, which extracts columns of genes from supplementary tables. Genes are given as human symbols even where the study used another organism, and not in the table's order.

Column: 41598_2025_14979_MOESM1_ESM.docx-2-gene
Genes (28): BOK, CAMK2N1, CAP2, CCDC74A, CFB, DOCK5, EPB41L2, FGF1, HIF1A, IFITM3, KRT19, NOTCH3, NTN4, OLFML2A, PAPSS2, PARVA, PDCD1LG2, PRSS3, SELENOM, SERPING1, SGCB, SH3BP4, SLC61A1, TAX1BP3, TFPI2, TRIP13, TSPAN9, VIT
